Paper: PMC7226536
Gene lists read by software from the paper's tables and supplementary files (Rummagene). Names were converted to human gene symbols, whatever the organism studied; row order is not kept.

Column: fphar-11-00544.nxml--Consensus_Genes
Caption: 1,228 target genes of the four prognostic miRNAs were obtained. Moreover, 94 consensus genes (**Table 3**)  Consensus genes of four prognostic miRNAs discovered in the overlap between predicted target genes and DEGs related to cervical cancer lymph node metastasisTLR6WDHD1LAMA3PLXNA4SYNPO2NUDT10IGF1GKSP2RTN1HS6ST1PAQR9GATCGXYLT1SLITRK4MMP16SECISBP2LPTPRC
Genes (20): FOXO4 EBF1 RCC2 EML6 BCL7A TNRC18 ST6GALNAC3 HTRA1 RAPGEF4 DAPK1 COL10A1 BNC2 REV3L HMGB3 GDNF FBN2 MMP16 ATP1A2 CMTR2 LRP8

Column: fphar-11-00544.nxml--Unnamed_2
Genes (21): ZFPM2 KLHL3 REV3L TENM3 PHOX2B SACS PTPRB FAM199X TUFT1 ITGBL1 HTR1F MLLT6 ZFP14 CXCL12 DCLK1 CDH5 PRAMEF17 DOK6 DCUN1D5 DLGAP2 DGKB

Column: fphar-11-00544.nxml--Unnamed_3
Genes (20): ACSS3 TRIM36 DONSON HDLBP PRICKLE2 FILIP1L ABHD2 RAD51B CHST11 CACNA1C ST6GALNAC3 GLP1R ARHGAP6 SEMA6A GPR173 SLC38A11 SAMD4B SLC2A13 TPM3 ZNF471

Column: fphar-11-00544.nxml--Unnamed_4
Genes (19): ARMC8 EGLN3 HS6ST2 LYLDT1 CNTN2 CREB3L2 DSC3 SLIT3 KCNA6 TNFRSF11B TMTC1 ACTB NBEA GDNF SEMA7A PGM5 PDLIM5 SLC7A14 ZRANB3

Column: fphar-11-00544.nxml--Unnamed_5
Genes (18): PLXNA4 SP2 RTN1 SYNPO2 GATC PTPRC MMP16 PAQR9 SECISBP2L NUDT10 SLITRK4 GXYLT1 HS6ST1 LAMA3 WDHD1 GK IGF1 TLR6
